Source: Rummagene, which extracts columns of genes from supplementary tables. Genes are given as human symbols even where the study used another organism, and not in the table's order.

Genes (2328): A2M, AAK1, AAMP, AASS, ABCB1, ABCD4, ABCG1, ABCG2, ABHD16A, ABHD17A, ABHD6, ABI1, ABL2, ABLIM1, ABLIM3, ABO, ABRAXAS1, ACAA2, ACBD6, ACE, ACIN1, ACKR1, ACKR3, ACP1, ACTB, ACTG1, ACTN1, ACTN4, ACTR3, ACYP1, ADAM10, ADAMTS1, ADAMTS6, ADD1, ADGRA2, ADGRF5, ADGRG1, ADGRG6, ADGRL2, ADGRL4, ADH5, ADIPOR2, ADIRF, ADM5, ADPRH, ADRA2C, ADRB2, ADSS2, AFAP1L2, AFDN, AGA, AGO2, AGPAT1, AGPAT2, AGRN, AGTRAP, AHCYL1, AHNAK, AHNAK2, AHR, AIF1L, AIMP1, AKAP12, AKAP17A, AKAP9, AKR1A1, AKR1B1, AKR1C1, AKR1C2, AKR1C3, AKT3, ALDH1A2, ALDH2, ALDH3A2, ALG5, ALPL, ALYREF, AMD1, AMIGO2, AMZ2, ANAPC15, ANAPC16, ANGEL2, ANGPT2, ANGPTL2, ANKRD12, ANKRD29, ANKS1A, ANP32A, ANP32B, ANXA1, ANXA11, ANXA2, ANXA3, ANXA4, ANXA5, ANXA6, AOPEP, AP1B1, AP2B1, AP3M2, AP3S1, APC, APCDD1, APH1A, APLNR, APLP2, APOD, APOL3, APOL6, APOLD1, APP, APTX, AQP1, ARCN1, ARF4, ARFGEF1, ARFGEF3, ARFRP1, ARGLU1, ARHGAP1, ARHGAP12, ARHGAP18, ARHGAP21, ARHGAP29, ARHGAP31, ARHGAP4, ARHGDIB, ARHGEF15, ARHGEF3, ARID1A, ARID1B, ARID4B, ARID5A, ARL15, ARL2BP, ARL4A, ARL4C, ARL6IP1, ARL6IP4, ARL8B, ARLN, ARMCX3, ARPC1B, ARPC2, ARPC5L, ARRB1, ARRDC2, ARRDC3, ARSD, ASAH1, ASAP1, ASPH, ASPSCR1, ASRGL1, ASS1, ATF3, ATF4, ATF7IP, ATG3, ATL3, ATMIN, ATN1, ATOSA, ATOSB, ATP10D, ATP11C, ATP13A3, ATP1A1, ATP1B3, ATP2A3, ATP5F1D, ATP5F1E, ATP5MC1, ATP5MC2, ATP5MC3, ATP5ME, ATP5MG, ATP5PD, ATP5PF, ATP5PO, ATP6V1E1, ATP6V1G1, ATP8A1, ATP8A2, ATRAID, ATXN3, ATXN7L3B, AUP1, AURKAIP1, AVPR2, B2M, BAALC, BACC1, BACE2, BAG5, BAG6, BAIAP2, BAZ1A, BAZ2A, BCAM, BCAP31, BCAR1, BCAS2, BCL3, BCL7C, BCLAF1, BDP1, BEX2, BEX4, BEX5, BFAR, BGN, BHLHE40, BHLHE41, BICD2, BID, BIRC3, BIRC6, BKGD, BLMH, BLOC1S1, BLOC1S2, BLOC1S5, BLVRA, BMERB1, BMP2K, BMP4, BMPR2, BNC2, BNIP3, BRD1, BRD10, BRD2, BRD7, BRI3, BRIX1, BRWD1, BST2, BTBD6, BTF3, BTG2, BTG3, BTNL9, BUB3, BUD31, BZW2, C11orf96, C12orf57, C12orf75, C12orf76, C14orf132, C18orf32, C19orf33, C1QTNF1, C1orf115, C1orf21, C1orf35, C20orf204, C21orf91, C5orf24, C6orf141, C6orf62, C6orf89, C8orf33, CA5B, CADM3, CADPS2, CALCOCO2, CALCRL, CALD1, CALM1, CALM2, CALML4, CALU, CAMK1D, CAMKK1, CAMLG, CAMSAP2, CAMTA1, CANX, CAP1, CAPG, CAPN2, CAPNS1, CAPZA2, CAPZB, CARD10, CARD19, CARD6, CARD8, CARHSP1, CASKIN2, CASP10, CAST, CASTOR1, CAT, CAV1, CAV2, CAVIN3, CBR3, CBX4, CCDC107, CCDC12, CCDC127, CCDC186, CCDC25, CCDC3, CCDC47, CCDC50, CCDC66, CCDC68, CCDC69, CCDC85B, CCDC88C, CCDC91, CCL14, CCL2, CCL21, CCL23, CCN1, CCN2, CCN3, CCND1, CCND3, CCNG2, CCNH, CCNI, CCNL1, CCNL2, CCNT1, CCSER2, CCT6A, CCT8, CD14, CD151, CD200, CD24, CD2BP2, CD302, CD320, CD34, CD46, CD55, CD58, CD59, CD63, CD74, CD81, CD9, CD99, CDA, CDC123, CDC25B, CDC26, CDC42, CDC42BPA, CDC42BPB, CDC42EP2, CDC42EP4, CDC42EP5, CDC42SE2, CDH13, CDH24, CDH5, CDK11B, CDK17, CDK19, CDK2AP1, CDK2AP2, CDK6, CDKN1B, CDKN1C, CDKN2AIP, CDKN2D, CDON, CDR2, CDS2, CDV3, CDYL, CEBPD, CEBPG, CELF2, CELSR1, CEMIP2, CENPF, CENPX, CEP15, CEP290, CEP68, CEP85L, CFAP36, CFAP410, CFI, CFL1, CFLAR, CGGBP1, CGNL1, CHCHD5, CHD3, CHMP2A, CHMP3, CHMP4B, CHMP5, CHORDC1, CHRAC1, CHRM3, CHST15, CHST7, CHSY1, CIC, CIRBP, CISD1, CITED4, CLDN11, CLDN15, CLDN5, CLEC14A, CLEC2B, CLEC3B, CLIC2, CLIC4, CLIC5, CLIP1, CLK1, CLMB, CLPP, CLPTM1, CLSTN1, CLSTN3, CLTB, CLU, CMC1, CMIP, CMPK2, CMTM3, CNBP, CNDP2, CNIH1, CNKSR3, CNN3, CNOT6L, CNPY2, CNRIP1, CNST, CNTNAP3B, COBLL1, COG1, COL15A1, COL21A1, COL4A2, COMMD6, COMT, COPRS, COPS2, COQ7, CORO1B, CORO2A, COTL1, COX16, COX17, COX5B, COX6B1, COX8A, CP, CPAMD8, CPD, CPE, CPLX1, CPM, CPNE2, CPNE3, CPNE8, CPQ, CPT1A, CPVL, CPXM2, CRACR2B, CRCP, CREB1, CRHBP, CRIM1, CRIP1, CRIP2, CRTAC1, CRTAP, CRTC3, CRYBG1, CRYBG3, CRYL1, CSF1, CSF2RB, CSF3, CSNK1A1, CSNK2A2, CSNK2B, CSPP1, CSRNP1, CSRP2, CST3, CSTB, CTBS, CTCF, CTDNEP1, CTDSP1, CTDSP2, CTHRC1, CTNNA1, CTNNAL1, CTNNB1, CTSA, CTSC, CTSH, CTSZ, CTTNBP2, CTTNBP2NL, CUL5, CWF19L2, CX3CL1, CXCL11, CXCL12, CXCL2, CXCL3, CXCL9, CYB5R1, CYB5R3, CYBA, CYBRD1, CYGB, CYP1B1, CYP51A1, CYSLTR1, CYSTM1, CYTH1, CYTH2, CYTL1, CYYR1, DAAM1, DACH1, DAD1, DBN1, DBNDD2, DBNL, DCHS1, DCTN3, DDB1, DDB2, DDOST, DDRGK1, DDT, DDX1, DDX17, DDX24, DDX3X, DDX3Y, DEK, DEPP1, DEPTOR, DGCR6L, DGKH, DHRS3, DHRS7, DHX9, DIAPH1, DIAPH2, DIPK2B, DIXDC1, DKK3, DLC1, DLG1, DLL1, DLL4, DNAAF10, DNAJB1, DNAJB14, DNAJB6, DNAJC18, DNAJC19, DNASE1L3, DNASE2, DNM3, DNMT1, DNTTIP2, DOC2B, DOCK1, DOCK11, DOCK4, DOCK9, DPM1, DPP8, DPY19L4, DPY30, DPYSL2, DRAP1, DSG2, DST, DSTN, DUSP1, DUSP11, DUSP23, DUSP5, DUSP6, DYNC1H1, DYNC1LI2, DYNLL2, DYNLRB1, DYNLT3, EBF1, EBF3, EBPL, ECE1, ECH1, ECI1, ECSCR, EDN1, EEF1B2, EEF1D, EEF1E1, EEF1G, EEF2, EEF2K, EEPD1, EFCAB14, EFEMP1, EFNA1, EFNB2, EGFL7, EGFL8, EGLN1, EGLN2, EGLN3, EGR1, EGR3, EHD1, EHD4, EIF1AX, EIF1AY, EIF2AK4, EIF2S2, EIF2S3, EIF3E, EIF3F, EIF3I, EIF3K, EIF3L, EIF3M, EIF4A1, EIF4B, EIF4E3, EIF4G2, EIF4H, EIF5, EIF5A, EIF5A2, ELF1, ELK3, ELN, ELOB, ELOVL1, ELOVL7, ELP2, EMC2, EMC4, EMC6, EMC7, EMC8, EMCN, EMILIN2, EML2, EMP2, EMP3, ENG, ENPP2, ENPP4, ENSA, ENTPD1, EPAS1, EPB41L2, EPB41L3, EPB41L4A, EPHA4, EPHB4, EPS8, EPSTI1, ERAP2, ERC1, ERCC1, ERCC4, ERG28, ERGIC1, ERP29, ESAM, ESYT1, ESYT2, ETF1, ETHE1, ETS1, ETS2, EVA1B, EVL, EXOC2, EXOSC10, EZR, F2R, FABP4, FABP5, FADS3, FAM107A, FAM107B, FAM110D, FAM124B, FAM133B, FAM171A1, FAM204A, FAM241A, FAM3A, FAM3C, FAM43A, FAM50A, FAM89A, FAM89B, FARP1, FASTK, FAT4, FBL, FBLN2, FBLN5, FBN1, FBXL4, FBXO25, FBXO31, FCGRT, FDFT1, FDPS, FERMT2, FES, FGD5, FGF12, FGF2, FGFR1, FGFR1OP2, FGL2, FGR, FHL1, FILIP1, FKBP10, FKBP11, FKBP1A, FKBP5, FLI1, FLNA, FLOT1, FLRT2, FLT1, FMNL2, FMO2, FN1, FNBP1, FNDC3A, FNIP1, FNIP2, FOS, FOSB, FOSL2, FOXC1, FOXK2, FOXO1, FRMD3, FRMD4A, FRMD4B, FRYL, FSTL1, FTH1, FUBP1, FURIN, FUT8, FXYD5, FYTTD1, FZD4, FZD6, G0S2, G6PD, GAB1, GABARAPL1, GABARAPL2, GADD45A, GADD45B, GADD45G, GAK, GALNT1, GALNT11, GALNT15, GANAB, GAPDH, GAPVD1, GAS2L1, GASK1B, GATA2, GATAD1, GATAD2B, GBP1, GBP3, GBP4, GCH1, GCHFR, GCNT1, GCNT2, GET1, GFOD1, GFOD2, GGA1, GGT5, GHITM, GIMAP2, GIMAP4, GIMAP6, GIT2, GJA4, GJC2, GLCE, GLOD4, GLS, GLTP, GLUD1, GLUL, GMFG, GNA11, GNAL, GNAS, GNB1, GNB4, GNB5, GNG10, GNG12, GNG5, GNL3, GNS, GON4L, GOPC, GPANK1, GPATCH11, GPBP1L1, GPIHBP1, GPM6A, GPR146, GPRC5B, GPS2, GPX4, GRB10, GRHPR, GRN, GRPEL1, GRPEL2, GSN, GSS, GSTK1, GSTM3, GTF3C6, GTPBP6, GUCY1A1, GUCY1B1, GUK1, GYPC, H1-0, H1-10, H2AZ1, H3-3A, H3-3B, H4C3, HADHA, HAGH, HAPLN3, HAUS1, HAX1, HBEGF, HDAC7, HDGFL3, HECW2, HERC5, HERPUD1, HES1, HES4, HES5, HEXA, HEXB, HEY1, HGSNAT, HID1, HIF1A, HIGD2A, HINT1, HIP1R, HIPK3, HLA-A, HLA-B, HLA-C, HLA-DPA1, HLA-DPB1, HLA-DQA1, HLA-DQA2, HLA-DQB1, HLA-DRA, HLA-DRB1, HLA-DRB5, HLA-F, HLX, HMG20B, HMGB1, HMGB3, HMGN2, HMGN3, HMGXB3, HNRNPA1, HNRNPA2B1, HNRNPH1, HNRNPR, HNRNPU, HNRNPUL1, HOMER3, HOPX, HOXB7, HOXD10, HOXD9, HPCAL1, HPF1, HRCT1, HRH1, HRK, HSBP1, HSD17B11, HSD17B12, HSD3B7, HSF1, HSP90AA1, HSPA2, HSPA8, HSPA9, HSPB1, HSPD1, HSPG2, HYAL2, HYI, IARS2, ICA1, ICAM1, ICAM2, ID2, ID3, IER2, IER3, IER5L, IFI16, IFI27, IFI27L2, IFI35, IFI44, IFI44L, IFI6, IFIH1, IFIT1, IFIT2, IFIT3, IFITM1, IFITM2, IFITM3, IFNAR1, IFNAR2, IFNGR1, IFRD1, IFT43, IGBP1, IGF1R, IGF2, IGF2R, IGFBP2, IGFBP3, IGFBP4, IGFBP7, IKBIP, IL13RA1, IL1R1, IL32, IL33, IL3RA, IL6ST, ILKAP, IMP3, IMPDH2, INAFM2, INF2, ING1, INHBB, INKA2, INO80C, INO80E, INPP1, INTS11, IP6K1, IPO8, IQCK, IQGAP1, IQSEC1, IRF2, IRF2BPL, IRF9, ISG15, IST1, ITGA2, ITGA3, ITGA5, ITGA6, ITGA8, ITGA9, ITGAE, ITGB1BP1, ITGB4, ITM2A, ITM2B, ITPR1, ITPRID2, ITPRIP, ITSN1, ITSN2, IWS1, JAG1, JAG2, JAK1, JAM3, JCAD, JDP2, JMJD1C, JUN, JUNB, JUND, JUP, KANK3, KCNN3, KCTD10, KCTD12, KCTD15, KDELR1, KDELR2, KDM6B, KDR, KDSR, KIAA0040, KIAA0319L, KIAA2013, KIF16B, KIF17, KIF26A, KLF10, KLF13, KLF2, KLF3, KLF6, KLF7, KLF9, KLHL5, KMT2C, KMT5B, KNOP1, KRABD5, KRT10, KRT18, KRT19, KRT7, KRT8, KTN1, KYNU, L1CAM, LAMA3, LAMA4, LAMA5, LAMB1, LAMB2, LAMC1, LAMTOR2, LAMTOR5, LAP3, LAPTM4B, LAPTM5, LARP6, LARP7, LASP1, LBH, LCOR, LDB2, LDHA, LDHB, LDLR, LEPR, LEPROTL1, LFNG, LGALS1, LGALS3, LGALS3BP, LHFPL2, LHFPL6, LHX6, LIFR, LIMD2, LIMS1, LIMS2, LITAF, LMAN1, LMAN2, LMCD1, LMF2, LMO2, LNX1, LPAR6, LPCAT2, LPCAT4, LPGAT1, LPP, LRATD2, LRG1, LRMDA, LRP10, LRP5, LRP6, LRPAP1, LRRC1, LRRC32, LRRC8C, LSM3, LSM4, LSM5, LSM7, LSR, LTBP4, LTBR, LTC4S, LUC7L3, LY6E, LY96, LYRM1, LYRM7, LYST, M6PR, MACF1, MACROH2A1, MAD2L2, MAF1, MAGI1, MALL, MAN1A1, MAOA, MAP1B, MAP1LC3A, MAP1LC3B, MAP3K11, MAP3K2, MAP3K20, MAP3K3, MAP3K8, MAP4, MAP4K3, MAP4K4, MAP4K5, MAP7D1, MAPK1, MAPKAPK2, MAPRE2, MARCKS, MARCKSL1, MARF1, MARK2, MARVELD1, MAST4, MATN2, MBD3, MBNL2, MBOAT2, MCAM, MCC, MCF2L, MCFD2, MCL1, MCMBP, MCTP1, MCUB, MCUR1, MDFIC, MDK, MECOM, MED10, MED15, MEDAG, MEF2A, MEGF6, MEOX1, MEOX2, MESD, MET, METAP2, METRNL, METTL5, MFNG, MGAT1, MGAT4A, MGLL, MGP, MGST2, MICOS10, MICOS13, MIDEAS, MIDN, MIF, MIGA1, MIMS2, MINDY4, MIS18BP1, MITD1, MKNK2, MLPH, MLXIP, MMADHC, MMP2, MMP28, MMRN1, MMRN2, MOB1A, MON1B, MORF4L2, MPDZ, MPHOSPH8, MPP1, MPST, MPV17, MRAP2, MRPL32, MRPL33, MRPL42, MRPL52, MRPL57, MRPL58, MRPS18B, MRPS21, MRPS25, MRPS34, MRRF, MRTFB, MRTO4, MSI2, MSRB3, MSX1, MT-ATP6, MT-ATP8, MT-CO1, MT-CO2, MT-CO3, MT-CYB, MT-ND1, MT-ND2, MT-ND3, MT-ND4, MT-ND4L, MT-ND5, MT1G, MT1M, MT1X, MTCH1, MTCL2, MTDH, MTFR1L, MTLN, MTM1, MTUS1, MTX1, MX1, MX2, MXD4, MXRA7, MYADM, MYCBP2, MYCT1, MYDGF, MYH10, MYH9, MYL12A, MYL9, MYLIP, MYLK, MYO10, MYO1C, MYO6, MYO9A, MYOF, MYRIP, MZT2A, N4BP2L2, N4BP3, NAA10, NAA20, NAA38, NAAA, NACA, NADK, NAMPT, NANS, NAP1L4, NARF, NASP, NAV1, NBDY, NBEAL1, NBL1, NCBP2AS2, NCK1, NCOA1, NCOA7, NCOR2, NDEL1, NDRG2, NDUFA1, NDUFA10, NDUFA11, NDUFA13, NDUFA5, NDUFA7, NDUFAF3, NDUFB1, NDUFB5, NDUFB9, NDUFC2, NDUFS1, NDUFS3, NEBL, NECAP1, NECAP2, NECTIN2, NEDD4L, NEDD8, NEDD9, NELFB, NES, NET1, NEU1, NEURL1B, NFE2L1, NFIA, NFIB, NFIX, NFKBIA, NHERF2, NHSL2, NKTR, NLRP1, NME2, NNMT, NOL4L, NOP10, NOP53, NOP58, NOSIP, NOSTRIN, NOTCH1, NOTCH4, NPC2, NPDC1, NPEPPS, NPM3, NPNT, NPR3, NPTN, NR1D1, NR2F2, NR4A1, NR4A2, NR5A2, NRARP, NRBP1, NRIP1, NRN1, NRP1, NRP2, NSA2, NSUN6, NT5C3B, NT5E, NTHL1, NTMT1, NTN4, NTRK2, NTS, NUAK1, NUCB1, NUDCD1, NUDT14, NUDT15, NUDT4, NUDT7, NUFIP1, NUMB, NUP50, NUPR1, NXPE3, OAZ1, OAZ2, OCIAD2, ODC1, ODF2L, OFD1, OGA, OGDH, OGT, OLFM1, OLFML2A, OSBP, OSBPL10, OSBPL1A, OSBPL9, OSER1, OST4, OTUD6B, OTULINL, OXR1, P4HB, PABPC1, PABPC4, PABPN1, PAFAH1B1, PALLD, PALM2AKAP2, PALMD, PAM, PAQR4, PARP1, PBX1, PBX2, PCBD1, PCBP2, PCDH1, PCDH17, PCDH19, PCM1, PCMTD1, PCNP, PCSK5, PCYOX1, PDCD10, PDCD4, PDCL, PDE10A, PDE2A, PDE4A, PDE7B, PDGFB, PDGFD, PDHB, PDIA3, PDIA5, PDK4, PDLIM1, PDLIM4, PDLIM5, PDLIM7, PDZD8, PEA15, PEAR1, PECAM1, PELI1, PELI2, PEPD, PERP, PEX10, PFDN5, PFKP, PFN2, PGF, PGM2L1, PGM5, PGP, PGRMC1, PHACTR2, PHAX, PHF14, PHIP, PHKG2, PHLDB2, PHTF1, PHYH, PIEZO1, PIGS, PIK3C2A, PIK3C2B, PIK3CA, PIK3IP1, PIK3R3, PIM3, PIN1, PIR, PKIG, PKM, PKN3, PKP4, PLA2G12A, PLA2G4A, PLAC9, PLAT, PLCB1, PLCD3, PLCG2, PLCXD3, PLEKHA7, PLEKHF2, PLEKHG5, PLEKHO2, PLIN2, PLK3, PLLP, PLP2, PLPP1, PLPP3, PLS3, PLSCR1, PLSCR4, PLVAP, PLXNB2, PMAIP1, PMEPA1, PMP22, PMPCB, PMVK, PNISR, PNMT, PNN, PNP, PNPLA2, PNRC1, PODXL, POFUT4, POGZ, POLD4, POLDIP2, POLE4, POLK, POLR1H, POLR2C, POLR2E, POLR2J3, POLR2K, POLR2L, POMP, PON2, POSTN, PPA1, PPCS, PPFIA1, PPFIBP1, PPIA, PPIB, PPIC, PPIE, PPL, PPM1F, PPP1CC, PPP1R11, PPP1R14A, PPP1R14B, PPP1R15A, PPP1R16A, PPP1R18, PPP1R35, PPP2R1A, PPP2R5A, PPP2R5E, PPP3CA, PPP4R1, PPP4R2, PPP5C, PPT2, PQBP1, PRCP, PRDM1, PRDM16, PRDX1, PRDX4, PRDX5, PRDX6, PREX1, PREX2, PRKAG2, PRKAR1B, PRKCSH, PRKX, PRMT1, PROS1, PROSER2, PROX1, PRPF40A, PRPF6, PRPS1, PRPSAP1, PRR5, PRRC1, PRRC2B, PRRC2C, PRSS23, PRXL2A, PRXL2B, PRXL2C, PSENEN, PSIP1, PSMA6, PSMA7, PSMB4, PSMB5, PSMB6, PSMC3, PSMD1, PSMD4, PSMD8, PSME1, PSME2, PTGES3, PTGIS, PTGS2, PTK2B, PTMA, PTMS, PTP4A3, PTPN12, PTPRE, PTPRG, PTPRK, PUS7L, PWP1, PXDN, PXN, PYCARD, RAB10, RAB11A, RAB11FIP1, RAB11FIP5, RAB13, RAB1A, RAB21, RAB29, RAB34, RAB3C, RAB3IL1, RAB6A, RABGAP1, RABL6, RAC1, RACK1, RAD18, RAD50, RAI14, RAI2, RALB, RALBP1, RALGAPA2, RALGDS, RAMP2, RAMP3, RANBP2, RAP1B, RAPGEF1, RAPGEF2, RAPGEF3, RAPGEF5, RARA, RASA4, RASAL2, RASD1, RASGRF2, RASSF9, RB1, RBBP4, RBFA, RBM17, RBM4, RBM5, RBM6, RBMS1, RBMS2, RBMS3, RBMX, RBP4, RBP7, RCAN1, RCAN2, RCBTB2, RCN1, RDX, RECQL, REEP5, RELA, RERE, REST, REV3L, RFC3, RFLNB, RGCC, RGS16, RGS3, RHEB, RHOA, RHOB, RHOC, RHOJ, RHOU, RICTOR, RILPL2, RIN2, RNASEH2B, RND1, RND3, RNF126, RNF13, RNF139, RNF144B, RNF213, RNF214, RNF5, RNPEPL1, RO60, ROBO3, ROBO4, ROCK1, RP9, RPF2, RPGR, RPL10, RPL10A, RPL11, RPL12, RPL13, RPL13A, RPL14, RPL15, RPL17, RPL19, RPL21, RPL22, RPL23, RPL23A, RPL24, RPL26, RPL27, RPL27A, RPL28, RPL29, RPL3, RPL30, RPL31, RPL32, RPL34, RPL35, RPL35A, RPL36, RPL36A, RPL36AL, RPL37, RPL37A, RPL38, RPL39, RPL4, RPL41, RPL5, RPL6, RPL7, RPL7A, RPL8, RPL9, RPLP0, RPLP1, RPLP2, RPN1, RPRD2, RPS10, RPS12, RPS13, RPS14, RPS15, RPS15A, RPS17, RPS18, RPS19, RPS19BP1, RPS2, RPS20, RPS21, RPS23, RPS24, RPS25, RPS26, RPS27A, RPS27L, RPS29, RPS3, RPS3A, RPS4X, RPS4Y1, RPS5, RPS6, RPS6KA5, RPS7, RPS8, RPS9, RRAGA, RRAS, RRBP1, RSAD2, RSL1D1, RSPO3, RTF1, RTN2, RTN3, RTN4, RUNDC3B, RUNX1T1, RWDD1, RYR3, S100A10, S100A13, S100A4, S100A6, SAMD1, SAMD5, SAMHD1, SAP18, SARAF, SARNP, SASH1, SAT1, SAT2, SCAMP2, SCARA3, SCARB1, SCARB2, SCARF1, SCD5, SCGB3A1, SCN1B, SCRIB, SDC3, SDCBP, SEC11A, SEC11C, SEC14L1, SEC61B, SELE, SELENOF, SELENOH, SELENOM, SELENOP, SELENOW, SELP, SEMA3G, SEMA6A, SEPTIN10, SEPTIN2, SEPTIN8, SERF2, SERINC1, SERINC3, SERP1, SERPINB1, SERPINB6, SERPINE1, SERPING1, SERTAD1, SERTAD4, SESN3, SESTD1, SET, SETX, SEZ6L2, SF1, SGCB, SGK1, SGK3, SGMS2, SGTA, SH3BGRL2, SH3BGRL3, SH3BP5, SHANK3, SHC1, SHE, SHFL, SHROOM1, SIK2, SIK3, SIPA1L2, SIRAL2, SIVA1, SKA2, SKIL, SKP1, SLC12A2, SLC12A6, SLC14A1, SLC15A3, SLC16A14, SLC16A7, SLC1A5, SLC25A11, SLC25A3, SLC25A37, SLC25A6, SLC26A2, SLC29A1, SLC2A3, SLC2A4RG, SLC35E1, SLC35E4, SLC38A1, SLC38A2, SLC39A1, SLC39A7, SLC3A2, SLC40A1, SLC41A3, SLC43A3, SLC44A1, SLC48A1, SLC50A1, SLC66A2, SLC71A1, SLC75A1, SLC8A1, SLCO2A1, SLCO2B1, SLFN11, SLFN12L, SLFN5, SMAD1, SMAD9, SMAGP, SMAP1, SMARCA2, SMARCA5, SMARCC2, SMARCE1, SMDT1, SMIM15, SMIM7, SMS, SNAI1, SNAPIN, SNCA, SNCG, SNED1, SNRK, SNRPB, SNRPF, SNTB2, SNX14, SNX3, SNX5, SOCS3, SOD1, SOD2, SORBS2, SORT1, SOS1, SOX17, SOX18, SOX4, SOX5, SP100, SPAG7, SPARC, SPARCL1, SPATA13, SPCS1, SPCS3, SPECC1, SPHK1, SPPL2A, SPPL3, SPRY1, SPRYD7, SPSB1, SPTAN1, SPTBN1, SPTLC2, SREK1IP1, SRFBP1, SRGAP2C, SRGN, SRI, SRP14, SRP19, SRP68, SRRM1, SRSF11, SSBP1, SSBP3, SSBP4, SSNA1, SSR3, SSTR1, SSUH2, ST13, ST3GAL1, ST6GAL1, ST6GALNAC6, ST8SIA6, STAB1, STAG2, STARD3, STARD9, STAT1, STAT5B, STAT6, STAU1, STC1, STIM2, STING1, STMN1, STMP1, STN1, STOM, STOX2, STX10, STX16, STX4, STXBP6, SUCLG1, SULF1, SULT1C4, SUMO3, SUN2, SUPT5H, SURF2, SVIL, SWAP70, SYAP1, SYCE1L, SYNE2, SYNE3, SYNGR2, SYNJ2, SYNPO, SYT1, SYT15, TACR1, TACSTD2, TAF15, TAF1D, TAF3, TAGLN, TAGLN2, TAMALIN, TAOK1, TAP2, TAPBP, TAX1BP1, TBC1D1, TBC1D15, TBC1D4, TBCC, TBX1, TBX3, TC2N, TCEA3, TCF12, TCF7L2, TCIM, TCP11L2, TEAD1, TEAD4, TEK, TERF1, TERF2IP, TESC, TFF3, TFPI, TGFBR2, TGFBR3, TGM2, TGOLN2, THBD, THOC7, THRB, THSD4, THSD7A, TIAL1, TIAM1, TIE1, TIMM10, TIMMDC1, TIMP1, TIMP3, TIPE1, TJP1, TK2, TLE1, TLE5, TLL1, TLN1, TM4SF1, TM4SF18, TM6SF1, TM9SF3, TMA16, TMBIM4, TMC7, TMED10, TMED3, TMEM100, TMEM107, TMEM123, TMEM134, TMEM14C, TMEM178A, TMEM179B, TMEM192, TMEM205, TMEM242, TMEM245, TMEM255B, TMEM256, TMEM39B, TMEM43, TMEM47, TMEM50A, TMEM65, TMEM91, TMOD1, TMOD2, TMSB10, TMSB4X, TMT1A, TMX3, TNFAIP8, TNFRSF14, TNFRSF1A, TNFRSF6B, TNK2, TNRC18, TNRC6A, TNRC6B, TNXB, TOB1, TOMM6, TOMM7, TOP1, TOX2, TPD52, TPD52L1, TPM1, TPM3, TPM4, TPR, TPRKB, TPST2, TPT1, TRA2B, TRABD2B, TRAK1, TRAM1, TRAPPC3, TRAPPC5, TRAPPC6A, TRIB1, TRIM2, TRIM25, TRIM69, TRIP6, TRMT10C, TSC22D1, TSC22D3, TSHZ1, TSHZ2, TSPAN12, TSPAN13, TSPAN15, TSPAN18, TSPAN2, TSPAN4, TSPAN7, TSPAN9, TSSC4, TTC14, TTC19, TTC3, TUBA1A, TUBA1C, TUBA4A, TUBB, TUBB4B, TUBB6, TUFM, TUSC3, TUT4, TXN, TXNDC12, TXNDC5, TXNDC9, TXNL1, TXNRD2, TYMP, UACA, UBB, UBC, UBE2I, UBE2J1, UBE2L3, UBE2Q2, UBE2R2, UBE2S, UBE2V1, UBE2Z, UBE3A, UBL3, UBL5, UBLCP1, UBN1, UBR5, UBTD1, UCHL5, UCK2, UFD1, UFL1, UFSP2, UGCG, UGP2, UHRF2, ULK3, UNC5B, UPF3A, UPF3B, UPP1, UQCR10, UQCRB, UQCRH, UQCRQ, URGCP, USP36, USP54, USP7, UTRN, UVRAG, UXT, VAMP2, VAMP3, VAMP5, VAMP7, VASP, VAT1, VCAN, VDAC3, VEGFC, VEZF1, VGLL4, VIM, VPS13C, VPS26A, VPS37B, VPS4B, VSIR, VWA1, VWF, WAPL, WARS1, WASL, WBP4, WDFY1, WDFY3, WDR13, WDR18, WDR6, WDR73, WDR74, WNK1, WNT4, WSB1, WTIP, WWC2, WWC3, WWP1, WWTR1, XAF1, XIAP, XPC, XRN2, YBX1, YIF1A, YME1L1, YPEL2, YTHDF2, YWHAZ, YY1, ZBTB16, ZBTB20, ZBTB38, ZBTB4, ZBTB44, ZBTB8A, ZC3H13, ZC3H15, ZDHHC17, ZDHHC20, ZEB2, ZFAND1, ZFP36, ZFP36L1, ZFP36L2, ZFYVE21, ZMIZ1, ZNF106, ZNF267, ZNF32, ZNF385D, ZNF428, ZNF431, ZNF462, ZNF467, ZNF503, ZNF521, ZNF608, ZNF622, ZNF644, ZNF664, ZNF704, ZNF706, ZNF721, ZNF787, ZNRF3, ZRSR2
Column: elife-78517-fig1-data5.xlsx-Artery-Capillary-Symbol

Genes (1472): A2M, ABCB1, ABHD17A, ABL2, ACACB, ACE, ACKR1, ACKR3, ACTG1, ACTN1, ACTN4, ACTR2, ACTR3, ADAM15, ADAMTS1, ADAMTS9, ADD1, ADGRA2, ADGRF5, ADGRG1, ADGRG6, ADGRL4, ADIPOR2, ADIRF, ADM, ADM5, ADRB2, ADSS2, AFAP1L1, AGFG2, AGPAT2, AGRN, AHCTF1, AHNAK, AHNAK2, AHR, AIF1L, AIG1, AK4, AKAP12, AKIRIN1, AKR1A1, AKR1C1, AKR1C2, AKR1C3, AKT3, ALCAM, ALDH1A2, ALDH2, ALPL, AMIGO2, ANAPC11, ANGPT2, ANGPTL2, ANKRD12, ANP32B, ANXA1, ANXA2, ANXA3, ANXA4, ANXA5, AOC3, AP1S2, AP3M2, APCDD1, APLN, APLNR, APLP2, APOD, APOLD1, AQP1, ARF4, ARHGAP18, ARHGAP26, ARHGAP29, ARHGAP5, ARL15, ARL4A, ARL4C, ARL6IP1, ARL6IP4, ARL6IP5, ARPC2, ARPC4, ARPC5, ARPC5L, ARPP19, ARRDC3, ASAH1, ASAP2, ASPH, ASS1, ATF3, ATOH8, ATOSA, ATP11C, ATP13A2, ATP1A1, ATP2B1, ATP5F1E, ATP5MC2, ATP5MC3, ATP5MJ, ATP5PD, ATP6V0B, ATP6V0E1, ATP8A2, ATRAID, AURKAIP1, B2M, B3GNT2, BAG3, BAIAP2, BAZ1A, BBLN, BCAM, BCAP29, BCAP31, BCAR1, BCAS2, BCR, BDP1, BHLHE41, BIRC3, BLCAP, BMERB1, BMI1, BMP4, BMPR2, BMX, BPNT2, BRI3, BST2, BTBD3, BTBD7, BTF3, BTG1, BTG2, BTNL9, BZW1, C11orf96, C12orf57, C1QTNF1, C1orf115, C1orf21, C1orf54, C3orf70, C8orf33, CA5B, CADM3, CALD1, CALM1, CALM2, CALML4, CALR, CALU, CAMLG, CAMTA1, CAPG, CAPNS1, CARD10, CARMIL1, CASP3, CAST, CAV1, CAV2, CAVIN1, CAVIN2, CAVIN3, CBR3, CCDC186, CCDC3, CCDC68, CCDC69, CCDC71L, CCDC80, CCDC85B, CCL14, CCL2, CCL23, CCN1, CCN2, CCND1, CCNI, CCNL1, CCNY, CCSER2, CCT2, CD109, CD14, CD151, CD2AP, CD300LG, CD302, CD34, CD40, CD47, CD55, CD59, CD63, CD74, CD79B, CD9, CD93, CDC25B, CDC42EP1, CDC42EP2, CDC42EP3, CDH13, CDH24, CDH5, CDKN1C, CDON, CDS2, CDV3, CEBPD, CEBPG, CELF2, CEMIP2, CEP68, CFH, CFI, CHD2, CHD9, CHID1, CHKA, CHRAC1, CHSY1, CHURC1, CIMAP1B, CIRBP, CLDN11, CLEC14A, CLEC3B, CLIC2, CLIC5, CLIP1, CLMB, CLTA, CLU, CMIP, CMTM6, CMTM8, CNN3, CNOT6L, CNRIP1, COBLL1, COL13A1, COL15A1, COL18A1, COL21A1, COL4A1, COL4A2, COMMD6, COPRS, COPS9, CORO1C, COTL1, COX17, COX7C, CPE, CPEB4, CPM, CPVL, CPXM2, CRACDL, CRHBP, CRIM1, CRIP1, CRIP2, CRK, CRTAC1, CRTAP, CRYBG3, CSF2RB, CSGALNACT1, CSRP1, CSRP2, CST3, CTNNAL1, CTNNB1, CTSC, CTSH, CTSZ, CTTNBP2, CX3CL1, CXCL10, CXCL11, CXCL12, CXCL2, CXCL9, CXCR4, CXXC5, CYB5A, CYB5D2, CYBA, CYGB, CYP1A1, CYP1B1, CYSLTR1, CYSTM1, CYTH1, CYTL1, CYYR1, DAAM1, DAB2, DACH1, DAD1, DAPK3, DARS1, DBI, DDIT4, DDT, DDX21, DDX46, DDX5, DDX52, DEPP1, DEPTOR, DFFA, DGKD, DGKH, DHRS3, DHRS7, DHRS7B, DHX36, DIAPH2, DIPK2B, DIXDC1, DKK3, DLC1, DLL1, DLL4, DNAJB1, DNAJB6, DNAJC21, DNASE1L1, DOC2B, DOCK11, DOCK9, DPP7, DPYSL3, DR1, DSG2, DST, DSTN, DTNBP1, DUSP1, DUSP23, DUSP6, DYNLRB1, DYSF, EBF1, EBF3, EBPL, ECE1, ECSCR, EDF1, EDN1, EDNRB, EEA1, EEF1A1, EEF1B2, EEF1D, EEF1G, EEF2, EEF2K, EEPD1, EFEMP1, EFNA1, EFNB2, EGLN1, EGLN2, EHD4, EID1, EIF1, EIF2A, EIF2AK2, EIF3E, EIF3G, EIF3I, EIF3K, EIF3M, EIF4A2, EIF4B, EIF4G2, EIF5, EIF5A2, EIF5B, ELN, ELOC, EMC8, EMCN, EML1, EMP1, ENDOD1, ENPP2, ENSA, ENTPD1, ENY2, EPAS1, EPB41L3, EPHB4, EPHX1, EPN1, EPN2, EPS8, EPSTI1, ERF, ERG, ERP29, ESAM, ESM1, ETFB, ETHE1, ETS1, ETS2, EVL, EXOC3L1, EXOC3L2, EXOC6, EZR, F2R, FABP4, FABP5, FADS3, FAM107A, FAM107B, FAM110D, FAM133B, FAM13C, FAM167B, FAM171A1, FAM89B, FAU, FBL, FBLN2, FBN1, FBXO34, FDPS, FERMT2, FEZ2, FGD5, FGF2, FGFR1, FGL2, FHL1, FILIP1, FILIP1L, FIS1, FKBP11, FKBP1A, FLI1, FLNA, FLNB, FLT1, FMNL3, FMO2, FN1, FNBP1, FOS, FOSB, FOXC1, FOXP1, FRA10AC1, FRMD4B, FSCN1, FTH1, FTL, FUBP1, FXR1, FYN, FYTTD1, FZD4, G3BP1, GABARAP, GADD45A, GADD45B, GALNT15, GAPDH, GARRE1, GAS2L1, GAS6, GASK1B, GATA6, GATAD1, GATAD2A, GBP1, GCHFR, GDI2, GIMAP1, GIMAP2, GIMAP4, GIMAP6, GJA1, GJC2, GLRX, GLS, GLTP, GLUL, GMDS, GNA13, GNAL, GNG10, GNG11, GNG12, GNG5, GPATCH8, GPBP1, GPIHBP1, GPM6A, GPR146, GPR4, GPRC5B, GPX4, GRB10, GRK2, GRN, GSN, GSTK1, GSTP1, GUK1, H1-0, H2AJ, H2AZ1, H3-3A, H3-3B, H6PD, HACD3, HACE1, HADHA, HAPLN3, HBEGF, HDGFL3, HEBP2, HEG1, HERC1, HES1, HES4, HEXA, HEXIM1, HEY1, HHEX, HIF1A, HIGD2A, HINT2, HIPK2, HIVEP1, HLA-A, HLA-B, HLA-C, HLA-DPA1, HLA-DQA1, HLA-DQA2, HLA-DQB1, HLA-DRA, HLA-DRB5, HLA-E, HLA-F, HLF, HLX, HMGB1, HMGB2, HMGN3, HMGXB3, HNRNPA1, HNRNPA2B1, HNRNPR, HOMER3, HOPX, HOXD10, HOXD8, HOXD9, HP1BP3, HRCT1, HSD17B11, HSD17B12, HSF1, HSP90AB1, HSP90B1, HSPA2, HSPA8, HSPB1, HSPG2, HTRA1, HYAL2, HYI, ICAM1, ICAM2, ID1, ID2, ID3, IER2, IER3, IER5, IER5L, IFI16, IFI27, IFI27L2, IFI44, IFI44L, IFI6, IFIT1, IFIT2, IFIT3, IFIT5, IFITM1, IFNGR1, IGBP1, IGF2R, IGFBP3, IGFBP7, IL13RA1, IL1R1, IL27RA, IL32, IL33, IL3RA, IL6, IL6ST, ILK, INHBB, INSR, IQCK, IRAG2, IRF1, IRF2BPL, IRF9, ISG15, ITGA1, ITGA2, ITGA3, ITGA5, ITGA6, ITGA8, ITGAE, ITGB1, ITGB4, ITIH5, ITM2B, ITPR1, ITPR2, ITPRIP, ITSN1, IVNS1ABP, JAG1, JAG2, JAK1, JAM2, JDP2, JMJD1C, JUN, JUNB, JUP, KCNB1, KCNQ1, KCTD12, KDELR1, KDR, KHDRBS1, KIAA0040, KIF1B, KLF10, KLF2, KLF4, KLF9, KLHL3, KLHL5, KNOP1, KRT18, KRT7, KRT8, L1CAM, LAMB2, LAMC1, LAMP1, LAP3, LAPTM4B, LAPTM5, LARP6, LARP7, LARS1, LAYN, LDHA, LEPR, LFNG, LGALS1, LGALS3, LHX6, LIFR, LIMA1, LIMS1, LIMS2, LIPA, LITAF, LMAN1, LMCD1, LMO2, LNX1, LPAR6, LPCAT2, LPCAT4, LRATD1, LRG1, LRIG1, LRP5, LRRC1, LRRC32, LRRC75A, LRRC8C, LRRFIP1, LSM2, LSR, LTBP1, LTBP3, LTBP4, LTBR, LTC4S, LUM, LUZP1, LXN, LY6E, LY96, LYPLA1, LYST, LZTS2, MAGI1, MALL, MAML2, MAML3, MAN1A1, MANF, MAP1LC3B, MAP3K11, MAP3K3, MAP4K4, MAPK3, MAPRE1, MARCKS, MARVELD1, MBTPS1, MCC, MCF2L, MCMBP, MCTP1, MCUB, MDFIC, MDK, ME2, MED1, MEF2A, MEF2C, MEGF6, MEOX1, MEOX2, MESD, METRNL, MFNG, MFSD6, MGLL, MGP, MIDN, MIMS2, MLEC, MLPH, MMP24OS, MMP28, MMRN1, MMRN2, MOB2, MPG, MPHOSPH10, MPHOSPH8, MRPL54, MRPS18B, MRPS6, MRTFB, MRTO4, MSN, MSRB3, MSX1, MT-CO1, MT-CO2, MT-CO3, MT-CYB, MT-ND1, MT-ND2, MT-ND3, MT1E, MT1M, MT1X, MT2A, MTERF4, MTPN, MVP, MX1, MX2, MXRA7, MYEF2, MYG1, MYL12A, MYL12B, MYL9, MYO10, MYO1B, MYO1E, MYO5A, MYO6, MYOF, MYRIP, MYSM1, MZT2B, N4BP2L1, NAA38, NACA, NAV1, NBDY, NBL1, NCALD, NDNF, NDRG4, NDST1, NDUFA11, NDUFA12, NDUFB4, NDUFB6, NDUFS5, NECTIN2, NEDD9, NES, NET1, NEURL1B, NFAT5, NFATC2IP, NFE2L1, NFIA, NFIB, NFIC, NFKBIA, NHERF2, NHSL2, NIBAN1, NIBAN2, NKTR, NMB, NME1, NME2, NNMT, NOP53, NOSTRIN, NOTCH4, NPC2, NPDC1, NPHP3, NPM1, NQO1, NR2F2, NR2F6, NR4A1, NR5A2, NRARP, NRN1, NRP1, NRP2, NSA2, NSD1, NSUN6, NTN4, NUCB1, NUCB2, NUCKS1, NUDT14, NUDT4, OAZ2, OCIAD2, ODC1, OLFM1, OLFML2A, ORAI2, OST4, OSTF1, OTULIN, OTULINL, P4HB, PABPC1, PABPC4, PALLD, PALMD, PAPOLA, PAPSS1, PARP14, PARP9, PARVA, PARVB, PASK, PBX1, PCBP2, PCDH12, PCDH17, PCDH19, PCGF5, PCMTD1, PCMTD2, PCSK7, PCYOX1, PDCD4, PDCD6IP, PDE10A, PDE2A, PDE4B, PDGFB, PDGFD, PDHB, PDIA3, PDIA5, PDIA6, PDK4, PDLIM1, PDLIM2, PDLIM4, PDLIM5, PDLIM7, PEBP1, PECAM1, PELI2, PERP, PFDN1, PFDN5, PFKP, PFN1, PGF, PGM5, PGP, PHACTR4, PHB2, PHF20L1, PHLDA1, PICALM, PIEZO1, PIK3R3, PIM3, PINK1, PITPNB, PITPNC1, PKIG, PKM, PLAC9, PLAT, PLAU, PLCB1, PLCB4, PLCG2, PLCXD3, PLEC, PLEKHA1, PLK2, PLPP1, PLPP3, PLS3, PLSCR4, PLVAP, PLXDC2, PMAIP1, PNISR, PNMT, PNN, PNPLA2, PNPLA8, PNRC1, PODXL, POLK, POLR2F, POLR2I, POMP, POSTN, PPDPF, PPIA, PPL, PPP1R11, PPP1R12A, PPP1R14B, PPP1R15A, PPP1R2, PPP2R5A, PRCP, PRDM1, PRDX6, PREX1, PRKAG2, PRKCH, PRMT1, PROCR, PROX1, PRPF6, PRPSAP1, PRSS23, PRXL2A, PSENEN, PSMA7, PSMB10, PSMB2, PSMB9, PSMC5, PSMD1, PSME1, PTGIS, PTGS2, PTK2B, PTMA, PTMS, PTP4A3, PTPN12, PTPN14, PTPRB, PTPRE, PTPRG, PTPRK, PTTG1IP, PXDN, PYCARD, PYURF, QKI, RAB11A, RAB11FIP1, RAB11FIP2, RAB11FIP5, RAB13, RAB22A, RAB2A, RAB34, RAB3C, RACK1, RAD9A, RAI14, RALA, RALB, RALGDS, RALY, RAMP3, RAPGEF1, RAPGEF2, RASA4, RASAL2, RASGRF2, RASSF8, RASSF9, RB1, RBFOX2, RBIS, RBM17, RBM6, RBP7, RBPMS, RCAN1, RCAN2, RDX, REEP3, RESF1, RFLNB, RGCC, RGS3, RHBDF2, RHEB, RHOA, RHOC, RHOU, RIN3, RIOK3, RIT1, RNASE1, RNF115, RNF13, RNF145, RNF166, RNF19A, RNF213, ROCK2, RPL10, RPL10A, RPL11, RPL12, RPL13, RPL13A, RPL14, RPL15, RPL17, RPL18, RPL18A, RPL19, RPL21, RPL22, RPL23, RPL23A, RPL24, RPL26, RPL27, RPL27A, RPL28, RPL29, RPL3, RPL30, RPL31, RPL32, RPL34, RPL35, RPL35A, RPL36, RPL36A, RPL36AL, RPL37, RPL37A, RPL38, RPL39, RPL4, RPL41, RPL5, RPL6, RPL7, RPL7A, RPL8, RPL9, RPLP0, RPLP1, RPLP2, RPS10, RPS11, RPS12, RPS13, RPS14, RPS15, RPS15A, RPS16, RPS17, RPS18, RPS19, RPS2, RPS20, RPS21, RPS23, RPS24, RPS25, RPS26, RPS27, RPS27A, RPS27L, RPS28, RPS29, RPS3, RPS3A, RPS4X, RPS4Y1, RPS5, RPS6, RPS7, RPS8, RPS9, RPSA, RRBP1, RSAD2, RSBN1L, RSF1, RSL24D1, RSPO3, RTN4, RUNDC3B, RYR3, S100A10, S100A11, S100A13, S100A16, S100A4, S100A6, S1PR1, SAMD5, SAP30BP, SAT1, SAT2, SCAMP2, SCARA3, SCARB2, SCARF1, SCN1B, SCN3B, SDAD1, SDCBP, SDF2L1, SDF4, SEC11A, SEC14L1, SEC23A, SEC61B, SEC62, SELE, SELENOK, SELENOM, SELP, SEMA6A, SEMA6B, SEPTIN10, SEPTIN7, SERF2, SERINC3, SERP1, SERPINB1, SERPINB6, SERPINE1, SERPING1, SERPINH1, SERTAD1, SERTAD2, SESN3, SET, SEZ6L2, SFRP2, SGIP1, SGK1, SH3BGRL2, SH3BGRL3, SH3BP5, SH3TC1, SHISA2, SIPA1L2, SIRPA, SKAP2, SKIL, SKP1, SLC12A2, SLC14A1, SLC25A6, SLC26A2, SLC2A4RG, SLC35G2, SLC36A4, SLC38A2, SLC3A2, SLC40A1, SLC41A3, SLCO2B1, SLFN5, SLPI, SMAD1, SMARCA2, SMARCA5, SMARCD1, SMC1A, SMDT1, SMG1, SMIM26, SMIM7, SNCA, SNCG, SNRNP200, SNRPB, SNRPD2, SNRPF, SNRPG, SNW1, SNX6, SOCS3, SOD2, SORBS2, SORT1, SOS1, SOX17, SOX4, SPAG7, SPARC, SPARCL1, SPCS3, SPHK1, SPRED2, SPRY1, SPTAN1, SRGN, SRP14, SSR4, SSU72, ST13, ST6GALNAC6, ST8SIA4, ST8SIA6, STAU1, STC1, STING1, STK17A, STOM, STT3B, SULF1, SULF2, SUN2, SUPT16H, SUSD6, SVIL, SWAP70, SYF2, SYNE1, SYNE2, SYNGR2, SYNPO, SYT15, TACR1, TACSTD2, TAF11, TAP2, TAX1BP1, TAX1BP3, TBX1, TCEA1, TCEA3, TCEAL4, TCF4, TCIM, TCN2, TEAD1, TECR, TEK, TESC, TFPI, TGFBR2, TGFBR3, THAP12, THBS1, THRB, THSD7A, THUMPD3, TIAM1, TIMM10, TIMP1, TIMP2, TIMP3, TINAGL1, TIPE1, TLE4, TLL1, TLNRD1, TM4SF1, TM4SF18, TM6SF1, TMA7, TMBIM1, TMBIM4, TMCC3, TMEM123, TMEM126A, TMEM14C, TMEM165, TMEM167A, TMEM179B, TMEM204, TMEM219, TMEM273, TMEM37, TMEM47, TMEM59, TMF1, TMOD1, TMOD3, TMSB10, TMSB4X, TMT1A, TNFAIP1, TNFAIP2, TNFAIP8, TNFRSF14, TNFRSF1A, TNFRSF4, TNFRSF6B, TNRC6A, TOMM7, TOP1, TP53I11, TPD52L1, TPM1, TPM4, TPST2, TPT1, TRA2B, TRAPPC5, TRAPPC6A, TRIR, TSC22D1, TSC22D3, TSHZ2, TSNAX, TSPAN12, TSPAN13, TSPAN15, TSPAN7, TSPO, TUBA1A, TUBA1B, TUBA1C, TUBB, TUBB4B, TUG1, TUSC3, TWF2, TXN, TXNIP, TYMP, U2SURP, UACA, UBA52, UBALD2, UBE2A, UBE2D1, UBE2G2, UBE2H, UBE2J1, UBE2R2, UBXN1, UBXN4, UGP2, UPP1, UQCRB, UQCRH, USP12, USP31, USP46, USP53, UTRN, UVRAG, UXT, VAMP3, VAPA, VAT1, VBP1, VCAN, VCL, VDAC1, VEGFB, VEGFC, VIM, VPS51, VTI1B, VWA1, VWF, WARS1, WASF2, WDFY1, WDR83OS, WLS, WNK1, WSB1, WWP1, XAF1, YBX1, YBX3, YES1, YWHAB, YWHAH, YWHAQ, YY1, ZBTB20, ZC3H13, ZCCHC24, ZDHHC17, ZDHHC20, ZFAND5, ZFP36, ZFYVE16, ZFYVE21, ZHX3, ZNF160, ZNF366, ZNF385D, ZNF428, ZNF503, ZNF521, ZNF532, ZNF706, ZRANB2
Column: elife-78517-fig1-data5.xlsx-Capillary-Symbol

Paper: PMC9348850 (part 2 of 3)
